Paper: PMC13669595
Gene lists read by software from the paper's tables and supplementary files (Rummagene). Names were converted to human gene symbols, whatever the organism studied; row order is not kept.

Column: mmc1.pdf-3-MPP3
Genes (11): LRRC37A, C17orf78, CCL4, TUBG2, MAPT, ARL17A, MLLT6, DHX58, ARL17B, CCL4L1, LRRC37A2

Column: mmc1.pdf-4-LRRC37A
Genes (5): ARL17B, CHMP4C, MAPT, ARL17A, LRRC37A2

Column: mmc1.pdf-5-MED13L
Genes (26): ZNF493, GPATCH8, ZNF518A, SCAF8, TNRC6A, CBFA2T2, EPC1, KANSL1, KMT2E, PNISR, GATAD2B, MDM4, POGZ, PAN3, RNPC3, BPTF, KDM5A, LRRC37A2, ARL17A, ARID2, UBN2, ZNF148, RSBN1, TRA2A, TNRC6B, ZNF292

Column: mmc1.pdf-6-C17orf78
Genes (10): TUBG2, MPP3, LRRC37A, ARL17A, CCL4, MLLT6, LRRC37A2, DHX58, ARL17B, MAPT

Column: mmc1.pdf-8-E2F4
Genes (7): NFIC, YBX1, PTTG1, E2F3, E2F1, TP53, KLF5

Column: mmc1.pdf-10-ATF4
Genes (19): MXD3, NR1I2, PITX1, HSF2, NFKB1, MXD4, ELK1, TEAD1, PML, JUN, DDIT3, TP53, ATF2, KLF6, BTF3, ATF3, MYC, RELA, STAT3

Column: mmc2.xlsx-Table_S5-Table_S5_Primer_sequences_for_qRT-PCR
Genes (5): FAS, CRHR1, JUN, PARP1, GAPDH

Column: mmc2.xlsx-Table_S8-Unnamed_1
Genes (16): HOXB4, CCL4, AOC2, H2BC3, KANSL1, TBC1D3, SVBP, DRC9, CFAP144, EFCAB13, MAPT, TPSAB1, RCCD1, LGALS7, FAHD1, SCN11A

Column: mmc2.xlsx-Table_S9-Unnamed_4
Genes (6): CHMP4C, ARL17B, LRRC37A, LRRC37A2, ARL17A, MAPT

Column: mmc2.xlsx-Table_S12-Table_S12_956_up-regulated_genes_and_309_down-regulated_genes_by_CRHR1-IT1
Genes (1261): NOL10, VKORC1L1, TGS1, RAB3GAP2, ARF6, CCNQ, DLGAP5, OSGIN1, PTPRK, TRMT10C, MEX3A, RCHY1, DCAF1, HIF1A, FYTTD1, ST7L, PRDM4, LUZP1, ATP6V0D1, HSPA13, EMP1, NFIL3, OSGIN2, FAM24B, ERI1, AKR1C3, AMIGO2, UBE3A, GPI, MPP7, KIF1C, WASL, KRT16, PNPLA6, UHRF2, TMED7, GOLGA7, BCCIP, SKIL, TUBB, XPNPEP1, EEF1E1, NELFB, TMEM68, ZNF721, UBP1, OSTM1, CYREN, RPP40, TRPC4AP, MAPK1IP1L, UBE2K, ATF4, FGFRL1, NEO1, SRSF2, BCL2L13, HSPA14, CCNJL, THOC3, HAUS3, ANAPC1, MED22, RTN4R, AP3M2, MRPS30, HES1, TIPARP, ALG2, GTSE1, SSR3, CSTF2, PIGG, TNFRSF12A, AP1AR, AMD1, THBS1, MTRR, GTF3C2, RIOK1, GCFC2, DRAP1, GLRX2, MAPK8, TAB1, ZNF692, SAC3D1, ZFP64, PPP1R2, CAD, ARMC7, DNAAF2, DCAF7, PUM3, SUGT1, MGAT5, AIMP2, SELENOI, IQCJ-SCHIP1, NOP58, NUFIP2, UBE2V1, ISG20L2, SEMA4D, PDCL3, ZFX, ENOPH1, NKRF, SMKR1, RASSF1, PTP4A1, AIDA, CDK6, KIFC1, TMEM39A, RBM12, MRPS9, FOXN2, DNAJB9, HMOX1, OGFOD3, PRELID1, ZBTB21, DKK1, DNTTIP2, RHPN2, BRD2, ESF1, PRUNE1, ELAVL1, STRAP, CD58, B4GALT4, MCM10, PTPN23, ZNF140, LSG1, LRP12, DEF8, FOXO3, TUBB4B, HSBP1, RASSF8, STK4, GYS1, RBM27, ARHGEF19, TSR1, ATXN7, MRPL50, USP11, SLC26A2, HNRNPF, SIRT1, RASGEF1A, BMAL1, NRIP1, PIAS3, CYP1A1, PTK7, DDIAS, LFNG, AKIRIN2, DDX21, HSCB, HNRNPH3, SMAD1, FANCA, BLCAP, CELSR2, PGM3, MED8, CCNL1, LTBP4, XYLT2, HSDL1, PIGA, RECQL4, CDKN2AIP, ZNF639, TFB2M, BNIP2, CISD2, BIN1, PRELID3B, MARS2, CHORDC1, ZFAND2A, ZBED1, PDCD10, GABPB1, NQO1, TBC1D15, DHX33, NUDT15, NUP50, ELF1, AMBRA1, PPP2CB, ZNF503, LLPH, SAR1B, CCT6A, ACER3, GPS2, GIGYF2, PPL, SLC25A51, IWS1, RNF217, TMEM164, ANGEL2, TRMT6, TEAD1, TAF13, PTPMT1, DDX19A, CMPK1, SLU7, NAB2, RPP30, GGA3, LAMA5, ERBIN, NUS1, PPP6C, NUDT4, SPART, ADORA1, NCAPD2, GPRC5A, CMSS1, HSD17B12, WASHC4, MCRS1, KPNA4, TMEM177, PPP2CA, DAB2IP, SPATA2, KRR1, ASAH2B, CPSF2, PTS, TXLNG, DDRGK1, C1orf198, ANXA5, CAPZB, CXXC1, CD164, CKAP5, ANKHD1, ZSCAN29, YTHDC1, USF2, SNX21, DUSP3, API5, PRPF40B, TBK1, SLC25A25, MICA, TTYH3, CLSPN, ZFP36, MED1, RIC8A, SNX11, DEK, PPP1R15B, BMS1, DCTN5, DYNC1LI1, CEP76, PSMB6, STK38, ZNF740, SCRN1, BUB1, KIAA1191, R3HDM2, CRTAP, SRSF6, PTPN11, UBE2D1, CIC, SEH1L, POGK, BRIX1, SKIC2, ISCA1, LAMC2, ASAP2, CNDP2, TTF2, RBBP8, NAA25, KIF22, SNRNP70, TMOD3, CDC50B, MRPL49, FARP2, MAP1LC3B, NIPA2, ATP6V1H, SLC35E2B, ADAM12, DDX18, RBM10, KLF10, KLK6, PLK1, SULT1A3, MTA1, FBXW11, GTF3C1, C4orf46, USP43, SCAF11, ARL5A, PRPF6, LRFN3, CRK, UAP1, CHMP4C, PDPK1, PANK3, SMNDC1, UBE2N, UTP18, TMEM120B, EWSR1, DCAF4, RBBP6, QKI, CLINT1, AKIRIN1, GOSR1, UIMC1, P2RY2, UBL4A, LSM14A, IRS2, ACTBL2, H3C13, AMMECR1L, NCKAP5L, FMNL2, SERINC2, TLK1, NKIRAS2, POLR1G, FKBP5, SIKE1, SGMS1, MRM2, ETV5, ZSWIM8, ZNF830, GADD45B, IPO7, PAGR1, REEP4, EIF2S3, BET1, JUN, SEC23IP, MRPS26, BRD4, KMT5A, TMEM38B, NIP7, UNKL, NR1D1, HSPBP1, PPP1R26, ORC6, YKT6, C15orf40, ESPL1, SELENOS, RBM38, DRAM1, KIF18B, RPUSD3, MFSD1, SNX24, QTRT2, TMEM222, VDAC2, NAA15, THAP12, FUBP3, TPM3, CCNB1, CAVIN1, FAM91A1, DCBLD2, PACRGL, ADCY7, TGIF1, SLC39A6, CKS2, UGCG, DNAAF5, UBE2W, P2RY6, WRAP53, RAP1GDS1, RLIM, TEAD2, ANKRD37, CEMIP2, HNRNPDL, SLC29A3, GXYLT1, SLC20A2, LOXL2, FAM53C, FAR1, UTP3, ATP6V0A2, DHX15, MED10, C2orf42, SERTAD1, NCKIPSD, HERPUD2, PARP1, CPNE2, RASAL2, TTF1, CDC26, NELFA, OXSR1, TRIM25, RIF1, EI24, DLG5, POLR1C, IER2, PAK4, MEN1, RBMX2, SNRPB2, ZFPL1, IFNAR2, PHF12, ZNF574, GLIS2, PDE12, SLC12A4, ACTR1A, EIF1AX, ZC3H15, SMAD7, TLL2, TMX1, ZNF394, NRBF2, FAF1, SON, DAZAP2, SRRM1, CCNB1IP1, CALCOCO1, RRAS2, RABL3, STX3, CDK12, VPS35, ADD1, DDIT3, TPP1, TNPO2, ZNF268, ZNF207, ZNHIT2, H3C4, PAWR, PHPT1, SQSTM1, GFPT1, POLE3, PSMD12, KRT17, RTN4, PPM1B, CAV2, CCNF, ZCCHC10, KMT5B, DUSP23, PNN, AK6, CLIP1, BAG5, NUP58, C2CD3, PPP4R3B, RSU1, CCDC85C, KANSL1, CHTF8, PURB, VMA12, U2SURP, UTP15, VOPP1, RNF34, YOD1, MIEF1, DPH2, ST13, SFXN1, FAT2, GOLGA8A, RPRD1B, CYP4F11, CBX6, RND3, SVIL, USP35, SRSF3, ITPK1, TMEM185B, PTMS, PIMREG, MDM2, AKR1C2, VMP1, ASNS, F2RL1, HEATR1, PPP6R3, CWC25, KDM3B, SPOPL, EHMT2, TOP1, GPBP1L1, WASF2, MAP4, METTL8, HDAC9, SERPINB8, WDR77, TXNRD1, NAA20, NUP153, MT-ATP6, GOLPH3, PACS1, RBM6, CHUK, CHSY1, RAB10, ORMDL1, LPAR2, SRSF1, CCNT2, FAM219A, NSMAF, PRDX1, SLC61A1, PLK2, TNFRSF1A, SMG1, MRPS35, CDC6, RBM15, ARAF, UBAC1, ECSIT, TOX4, LZTS2, CLIC4, DHX35, KLF5, SMG8, MTREX, SAE1, YAF2, TUFM, ALKBH1, NOCT, MYO9B, EIF2B2, YME1L1, FAM120A, MAP2K4, DUSP10, TUBE1, CEP89, TJAP1, ELP3, DICER1, OSBPL3, CCND1, ZNF281, ZCCHC8, VSIR, SZRD1, RLIG1, ANKRD13C, RELB, QRICH1, RABGGTB, NEK4, NET1, METAP2, GTPBP3, C8orf33, SPCS3, GTF2B, YTHDF2, GTF2H2, TMEM33, CDC20, EFNA1, ANAPC7, CHTF18, COMMD5, RIOX2, FGFBP1, CCDC117, P3H3, CRCP, BCL2L2, TMEM265, PRKCZ, GZF1, PWP1, UBE2D3, PHB2, VEZF1, RFWD3, NAA50, INTS7, BCR, HOXA9, EIF3A, TRIM56, ZNF778, ELMO2, NTN1, PARVA, MICU1, HAPSTR1, MRTO4, UBE2J1, MAT2A, INTS3, RRS1, CELF1, SRXN1, MACROH2A1, AZI2, CCT2, NCAPD3, PRDM2, POLR1F, PHF5A, PPT1, FERMT2, UBE2R2, ZNF622, RASA1, SLC7A5, SFPQ, DDX31, TK1, KLF11, EPS8, ECHDC1, CLN6, UBE2G2, SUN2, WNT10A, DVL2, RAD23B, NPEPPS, PSMD6, CAPN1, GCLM, GTF2F2, MICU3, GBF1, LTO1, HINT3, SLC4A1AP, TXNL4B, SCARA3, SCAMP4, CBLL1, TIPIN, TAF6, PDCD11, KIF3C, PIK3C2B, ZNF587B, PIGW, RALBP1, CDC37L1, SDE2, PIK3CA, HAUS2, RHOT2, TADA2A, GCLC, BLTP2, TMEM70, MIS12, TSC22D1, ATF3, PTPRD, CRLS1, PRC1, PRKACA, HNRNPA0, PNPO, COPS3, RPL7L1, PEX14, DIS3, CTNNAL1, BRPF1, LRRFIP2, ARSJ, AIP, PGAM5, SLC71A2, FNTA, TOR1AIP1, CNOT4, NOC3L, LPCAT3, HPS4, SART3, PSMC6, E2F3, WDR62, CDV3, ATP13A1, DLX3, STX16, TSC22D2, CENPL, NEK7, DNAJC2, DGKD, SERINC3, ZUP1, ANKLE2, MLF2, BUD31, ZHX2, USP53, MSH6, PLIN3, SLC38A12, REPIN1, PDRG1, DUSP14, RNASEH2B, MTCL1, KCTD21, CPSF7, MCU, RAD51, KIF21A, TAF1A, GTF2I, GCH1, TNFAIP1, EFNA4, MEX3C, ERBB3, NUP160, HHEX, SAMD4A, RASSF3, LSM8, RNF138, MSL2, MRPL52, F3, KDM2A, RNMT, KHDC4, GBE1, NCKAP1, ST14, ATXN2, MAPK6, MPHOSPH10, RB1CC1, WWTR1, WAC, MIIP, SMURF2, ATP6V1C1, INPP5A, POMP, CLTC, SUCO, PPP2R1B, ABI1, RAB31, POLR2K, CIART, NDST1, SIX4, CWF19L1, ERCC3, ATF1, TJP1, MOB4, ERVK3-1, PDSS1, SETD9, CTBP1, ANKRD13D, RNASEH1, KATNBL1, DNTTIP1, DBN1, UTP23, MALT1, CCDC32, ALG13, ARHGAP11B, RAB5A, GNA13, MAP4K4, AHCY, C1GALT1, CITED2, UBQLN1, FRMD6, UBE2Z, EPC2, FNDC3A, GTF3C4, UMPS, G6PD, MAZ, KRT6A, MBTPS1, GATC, ZRANB1, LGALS8, PRPF3, ATL3, KMT2A, KANSL2, RPAP1, OTUD5, ITGB8, UBTF, CCNJ, CCL2, GRPEL2, KLHL5, TARDBP, DCAF12, PAQR3, POLR1B, SLC7A11, ADGRF3, NOP2, WDR26, NME1, SCEL, HERPUD1, UBE2T, CIAO1, TERF2IP, ATG12, TIMP2, AGPAT5, SLBP, ARFGEF2, SRI, AKAP12, IFRD1, USP24, BCS1L, CAMK2G, RBMS1, ZNF263, AURKA, NR2C2, MBD3, SRF, AZIN1, PPP2R5D, TFAP4, IARS2, SLC35F2, MAP3K2, E2F8, FBXO28, PLCB3, NOP14, ARHGEF17, PPP5C, WAPL, HSP90AA1, DNAJC24, CAMSAP2, SFN, UTP14A, UBIAD1, BCL10, OTUB1, RUNX1, MCM3AP, RBSN, NEMP1, TEX30, TES, NECAP2, NR2C2AP, C9orf78, CDKN2B, CASP3, SERBP1, FAM117A, SEC61G, AURKB, RPS6KB1, MID1IP1, GAS2L1, TAF15, MSANTD3, UBA2, MDC1, GLRX3, PLAA, CDCA3, PDCD6IP, SCO1, PGGT1B, NUMA1, SMCHD1, H4C16, TACO1, ZNF292, SLC38A2, OSBPL11, GRAMD1A, YWHAG, GART, SYNCRIP, ITGB6, CDC42EP3, GMEB2, SRSF7, KBTBD2, MCL1, HOXA5, LRP5, PCIF1, VPS33A, UBAP1, TENT2, CARM1, MAK16, AHR, INTS6, CPA4, TOB1, TEX261, G3BP1, TAB2, PAICS, CAV1, CBX8, TEX10, POC5, GNL3L, IL7R, CBX5, ZCCHC3, FASTKD5, SNAP47, DESI2, DGCR2, INAVA, KIF2C, CCNYL1, TCERG1, STK17A, AARSD1, MED14, TFAM, RASA2, KLF6, WDR43, TRUB2, CCDC47, PLCG1, SGMS2, VPS26A, CLTB, PRMT3, BMAL2, ZMPSTE24, NAA35, AKT2, NFE2L2, PPP2R1A, SLC48A1, SMARCA4, H2AX, EIF6, BICD1, GPATCH4, YTHDF3, WDR20, MYADM, RNF6, JOSD1, EIF2B3, RBM28, ID1, GPAT3, ASPM, TUBG1, RASL12, PTPRJ, LTV1, PIP5K1A, SF1, CDCA7, AP1M1, CUL4A, TPX2, SLC3A2, ANAPC2, TSLIG2, ARHGAP35, TP53RK, RBM25, KPNA1, ELF3, BIRC6, RNF111, KIF5B, RAB12, NOL12, FIP1L1, DOCK4, GCC1, NOL4L, PRKAA1, NF2, ERRFI1, RPS6KA3, CMTR1, PLRG1, PATZ1, SLC2A8, NT5DC1, POP1, CNBP, TUFT1, PMAIP1, COASY, TFE3, PNPLA8, CRY1, PSMC3IP, PCF11, PILRB, DDX47, LIG3, AHCTF1, OTUD4, CLIP4, ZFP91, NDFIP2, CAPN2, WDR76, SARS2, SETD5, TXN, CBFB, NCOR1, WDR3, PCBP1, SLC34A2, DCPS, GOLGA2, EPHB4, SLC49A4, SACK1D, BPNT2, CSRNP1, SIRT7, MMS19, IL18, SNX3, CEBPZ, SPAG5, SAMM50, RFC3, MISP, ZFAND5, IL1RAP, GTF2IRD1, LMNA, BUB1B, SNRNP200, CIAPIN1, CPTP, CD2BP2, CNOT9, ABL2, EIF2S1, STYK1, POLD3, ABCE1, ELL2, PEA15, RYBP, DUSP12, S100A16, UNC45A, MTMR1, RP9, MOB3C, PPP4R2, ZNF195, CCNT1, PRPF31, C1QBP, RANBP2, HYAL2, EIF5B, NARS1, XRCC2, BAK1, ZNF3, MMGT1, EVPL, HSPH1, PYCR1, SDAD1, LRRC58, LHFPL2, DR1, KLHL2, PAK1IP1, H2AC15, PWWP2B, TAB3, ATAD2, PLCB4, MTA2, AKAP17A, ANKRD40, ZNF707, SET, HNRNPU, UTP4, MED13, EHD4, RBBP7, PPID, PHF13, SENP2, CYTH1, GTF2E1, PREB, CCDC88B, PLEKHB2, SUFU, ETF1, PRPF18, RBM12B, ERGIC2, RPS6KA1, THAP1, PCGF5, TUBB2A, DDI2, HIP1, RIOK3, CALM2, RRN3, TASOR2, SELENOK, UTP20, MRPL39, ATG16L1, LRCH3, SERP1, USP36, PPP1R15A, NSUN4, HMGA2, KTI12, ANXA7, BIRC5, XIAP, ADSS2, ITCH, KDM3A, ELMOD3, TRIM21, SLC20A1, GOSR2, MYH10, WDR36, FOXJ3, ABHD5, RAD1, TNK1, CLOCK, ZNF687, ADO, EIF5, CYB5D1, SNX5, PUS7, EMP3, ARID4B, RNF26, LARP4, CAPN10, NRG1, MCPH1, PTHLH, USP25, AGO3, EAF1, SSBP1, SETD7, SOCS4, ASPH, KAZN, TTC31, SURF6, IKZF5, LMNB2, RCAN1, PPTC7, KARS1, SLC16A1, ANKRD33B, RBM33, POLD1, ZC3H11A, SDCBP, SEPHS2, UNG, MBD1

Column: mmc2.xlsx-Table_S13-Table_S13_48_key_genes_with_MM_0_75_and_the_absolute_value_of_GS_in_the_top_25
Genes (47): UAP1, H4C5, TAF7, GCH1, SRSF2, GADD45B, PCGF5, IER2, FAM53C, DLGAP5, BUB1, PNN, ZCCHC3, TERF2IP, CLDN4, UTP3, ASNS, YAF2, PPP1R15A, SERTAD1, HHEX, RPUSD3, SLC48A1, NUB1, CSRNP1, CRCP, VMP1, SRSF3, CLTB, NIP7, CD164, KPNA4, IKZF5, HES1, TXNIP, ZFP36, NABP1, POLE3, HES4, TSC22D1, CCNB1, ABL2, ATF4, PDRG1, JUN, MAP1LC3B, MAT2A

Column: mmc2.xlsx-Table_S14-Table_S14_337_genes_that_may_interact_with_CRHR1-IT1_predicted_by_AnnoLnc2
Genes (336): CREM, SP1, HEY1, MAZ, CHD4, ASCL1, GFI1, MYRF, RAG2, FOXO1, CHD7, CBX8, ZNF316, ERG, SOX9, HEXIM1, AFF4, ELF4, RUNX1T1, PRKDC, HDGFL3, ZNF263, E2F1, GATAD1, MBD4, RNF2, SP3, ZNF35, RXRB, ZNF467, ME3, PRDM6, PHF5A, H2AZ1, SREBF2, NUP98, GATA6, KLF11, MIXL1, ARID4B, NFKBIZ, PBX3, ERCC3, TFAP2C, IRF3, RBBP5, REST, KLF9, ESR1, CHD8, HDAC6, ZNF629, PATZ1, ZNF652, BRD3, CSNK2A1, WT1, RBFOX2, EP300, CUL4A, MLLT3, SMARCC1, ZBTB14, INO80, BRPF3, PRDM9, SUMO2, ZC3H8, SMAD3, FLI1, PPARG, KDM5B, ZNF189, ZFX, DRAP1, DUX4, GATA4, ZHX2, EGR1, IKZF1, TLE3, HOMEZ, MYCN, ZNF449, SP4, WDR5, ARID3A, MZF1, BRD4, HIF3A, GABPB1, ERF, HDAC1, TCF4, TRPS1, KDM6A, CDK2, SPI1, SMAD4, CEBPG, ARID2, POU2F2, SUZ12, GRHL3, KDM4C, ESRRA, TP53, ZBTB8A, ME1, ELL2, RAD21, SLC30A9, NFYA, ZBTB6, TET2, GRHL2, MBL2, SOX2, NR3C1, BRD9, MXD4, XRCC5, FOXA1, INTS11, CLOCK, NELFE, ETV5, ZNF622, PBX1, POU5F1, TAL1, ZNF121, NR2F6, JUNB, ELF1, JUN, KMT2B, CEBPB, ZFP64, PGR, GLIS2, ELF3, TEAD4, NFKB1, JUND, AFF1, GABPA, CHD2, TCF12, PARP1, TRIM25, KMT2A, ZNF490, MYB, CEBPZ, CDX2, ZNF335, NFYC, ZNF792, KLF17, DPF2, CTCFL, LMNA, MAF, SMARCC2, ZNF48, SMAD2, EPAS1, FOXP1, GATA3, DDX20, SSRP1, SMARCE1, HMGXB4, SNAI2, SMC3, RB1, SP7, ZNF784, CNOT3, CDKN1B, PHOX2B, DMC1, VDR, FOXA2, KAT8, MYC, EED, YY1, BMI1, ZBTB33, RELA, EGR3, SS18, PEX2, E2F8, ZBTB7A, CDK9, ZNF639, BATF, CEBPA, SIN3A, TRIM24, ATF1, PBX2, ZNF770, RBM25, ZNF320, NFE2, TCF7L1, NFKB2, SETX, INTS13, THAP11, STAT5A, NFYB, AMH, PADI2, SOX13, IRF2, ZNF644, ONECUT2, CAT, TFAP4, BRD2, ZFHX2, KLF5, AHR, ZFP36, ZNF143, SP2, MIER2, HOXA9, ASH1L, HNRNPLL, ZBTB48, ZEB1, LMNB1, KLF16, CTBP1, OTX2, PHF8, KDM1A, ZBTB40, BCL3, MXD3, BHLHE40, IKZF5, ATF2, USP7, GATAD2B, RCOR1, TCF7L2, USF1, MECOM, ZSCAN16, NEUROD1, RING1, KLF8, MECP2, TEAD1, TBP, ZSCAN22, MIER3, ERCC6, IRF1, ZBTB20, DNMT3B, MAX, ZEB2, KDM2B, GATA2, ETS1, ARID1B, ZNF384, TFAP2A, PRMT1, HOXB13, AR, NR2F1, DTL, SUPT5H, HMGB1, GATAD2A, TP63, CREB1, NIPBL, KLF6, NCOR1, STAT1, RBPJ, TBX21, CBX3, GLIS1, ATF3, NCAPH2, FXR2, RUNX1, NELFA, MBD2, NOTCH1, TAF1, SMARCA4, PTEN, FOXA3, SAP130, PBX4, NR2F2, ATF7, ZNF664, ZNF24, KLF4, FEZF1, RXRA, GATA1, CTCF, E4F1, ZNF264, HDAC2, SP5, SCRT2, FOS, RELB, PKNOX1, ILF3, EGR2, ZBTB10, HIRA, TEAD3, DAXX, TRIM28, KDM4A, UBTF, EBF3, HIF1A, SCRT1
